Paper: PMC12858333
Gene lists read by software from the paper's tables and supplementary files (Rummagene). Names were converted to human gene symbols, whatever the organism studied; row order is not kept.

Column: NXI-2025-200864.nxml-Table_3-Variable
Genes (29): TNFSF13B CCL5 OAS1 CXCL10 CD86 IRF7 TNF TLR9 IL10 CD69 PDLIM7 IRF8 CCR5 CD68 IRF3 TBX21 TNFRSF17 TLR3 CD8A NAMPT B3GAT1 NCAM1 SDC1 NCR1 EBI3 CCL2 CXCL13 CXCR3 CD4
